Paper: PMC9010550
Source: Rummagene, which extracts columns of genes from supplementary tables. Genes are given as human symbols even where the study used another organism, and not in the table's order.

Column: main.nxml--Node
Caption: Methods A.4. Additionally, we screened if drugs are available to potentially treat human beings (**Table 3**)  Rationale of selection of dynamic drivers for further laboratory validation Please note that simulations were performed considering the opposite behavior of each dynamic driver compared to the adenocarcinoma state and the activity of cMYC and Tight Junctions nodesAKTAPCCIP2AERKGSK3βTCF/LEFRAC1
Genes (26): CTNNB1 PTPA AXIN1 MT-CO2 APC EGFR AKT1 SNAI1 RPS6KB1 PA2G4 RAC1 ZHX2 MYC IQGAP1 JUN KRAS PAK1 CDH1 DVL1 MAPK8 AXIN2 DCX HDAC2 CIP2A MAP2K7 TIAM1

Column: mmc1.docx-0-Node
Caption: Supplementary data 1
Genes (24): CIP2A APC AXIN1 CTNNB1 HDAC2 RPS6KB1 ZHX2 IQGAP1 AXIN2 JUN MT-CO2 AKT1 FAS EGFR MAPK8 SNAI1 KRAS CDH1 DVL1 GSK3B NFKB1 RAC1 PTPA PAK1
